Paper: PMC7969951
Gene lists read by software from the paper's tables and supplementary files (Rummagene). Names were converted to human gene symbols, whatever the organism studied; row order is not kept.

Column: 41419_2021_3581_MOESM7_ESM.xlsx-summary-Gene_names
Caption: USP39 was identified as a component of the U4/U**6**  Supplementary Table 6
Genes (437): ABCF1, ABCF2, ACTB, AGK, AGPAT5, AKAP17A, ALYREF, AP2A2, AP2B1, AP2M1, AP2S1, AP3B1, AP3D1, AP3M1, AP3S1, AP3S2, APOOL, ARL6IP4, ASF1A, ASPH, ASPHD1, ATAD3A, ATF1, ATP5F1A, ATP5F1C, ATP5F1D, ATP5MF, ATP5MK, ATP5PO, AURKA, BAIAP2L1, BCCIP, BUB3, BUD13, C11orf98, C1orf167, C1orf174, C1orf35, CAVIN1, CBX2, CBX4, CBX6, CCDC106, CCDC124, CCDC47, CCDC59, CCNL1, CCNT1, CCT3, CCT7, CDC20, CDC42, CDC5L, CDC73, CDK11A, CDK12, CDK9, CFAP20, CFL1, CHERP, CHMP4B, CKAP2, CKAP4, CLPX, CRIP2, CSNK1A1, CSNK1G2, CTR9, CWC25, CYC1, DCAF13, DCD, DDX10, DDX18, DDX27, DDX3Y, DDX41, DDX47, DDX49, DDX5, DDX52, DDX55, DDX56, DDX6, DHX15, DHX37, DIDO1, DIMT1, DNAJA1, DNAJA2, DNAJC9, DNTTIP2, DPM1, DRG1, EBNA1BP2, EEF1A1, EIF1AY, EIF2B4, EIF2S1, EIF2S2, EIF2S3, EIF3D, EIF5A, EIF5B, ELL, ELOA, EMG1, EPB41L2, EPB41L5, ERCC3, ERI1, ESF1, FARSA, FAU, FBL, FEN1, FGF2, FIP1L1, FRG1, FTSJ3, GAPDH, GLYR1, GNL2, GNL3, GNL3L, GPATCH4, GRWD1, GTF2B, GTF2E2, GTF2H1, GTF2H3, GTF2H4, GTPBP4, H1-10, H1-2, H2AC12, H2BC11, H2BC12, H3C15, H4C1, HACD3, HBS1L, HDGF, HELLS, HEXIM1, HMGB1, HMGB2, HMGB3, HMMR, HNRNPF, HNRNPU, HP1BP3, HSP90AB1, HSPA5, HSPA8, HSPD1, IMP3, IMP4, INO80B, IQGAP1, KHDRBS1, KHSRP, KIF2A, KIFC1, KLHDC4, KNOP1, KRT1, KRT10, KRT17, KRT2, KRT5, KRT9, LETM1, LIAT1, LOC102724594, LRRC47, LRRC59, LTV1, LUC7L2, LUC7L3, LYAR, MAP1A, MAP4, MAP7D1, MARCKSL1, MARK2, MARK3, MED1, MED10, MED11, MED14, MED16, MED21, MED30, MED31, MED4, MED6, MED8, MEF2D, METTL13, MOGS, MPG, MPHOSPH10, MRPL10, MRPL14, MRPL16, MRPL22, MTDH, MYBBP1A, MYL12A, MYL6, NACA, NAT10, NDUFS7, NEMF, NF2, NHP2, NIFK, NOB1, NOC4L, NOL12, NOL7, NOLC1, NOP14, NOP16, NOP53, NOP56, NOP58, NOP9, NOSIP, NSA2, NSUN5, NUSAP1, PAM16, PARP1, PAX9, PCBP1, PCMT1, PES1, PEX11B, PGAM5, PHB2, PHF23, PHF6, PINX1, PIP5K1A, PKN2, PNO1, POLDIP3, POLR1F, POLR2H, PPIB, PPIG, PPIL4, PRDX1, PRKCD, PRMT5, PRP4K, PRPF3, PRPF38B, PRPF4, PRPF40A, PRPSAP1, PRRC2A, PRRC2C, PUF60, RAB10, RAB11FIP1, RABL6, RAN, RBM25, RBM27, RBM28, RBM39, RBM42, RBMX2, RCC2, RFC3, RGS3, RIOK1, RIOK2, RPL10, RPL10A, RPL11, RPL12, RPL13, RPL13A, RPL15, RPL17, RPL18, RPL19, RPL21, RPL22, RPL22L1, RPL23, RPL23A, RPL24, RPL26, RPL27A, RPL28, RPL29, RPL3, RPL30, RPL31, RPL32, RPL34, RPL35, RPL36A, RPL36AL, RPL37, RPL37A, RPL38, RPL4, RPL5, RPL6, RPL7A, RPL8, RPL9, RPP38, RPS10, RPS11, RPS13, RPS14, RPS15, RPS15A, RPS16, RPS17, RPS18, RPS19, RPS19BP1, RPS2, RPS20, RPS23, RPS24, RPS25, RPS26, RPS27, RPS28, RPS29, RPS3, RPS3A, RPS4X, RPS5, RPS6, RPS7, RPS8, RPS9, RPSA, RRBP1, RRP1, RRP12, RRP1B, RRP36, RRP7A, RRS1, RSBN1, RSBN1L, SAP30BP, SART1, SDAD1, SEC61B, SEC62, SERBP1, SERPINH1, SF3B1, SF3B2, SF3B3, SF3B4, SFPQ, SGPL1, SLC25A1, SLC25A10, SLC25A11, SLC25A3, SLC25A33, SLC25A4, SLC25A5, SLC25A6, SLK, SMNDC1, SNAPC1, SNRPA1, SNRPB, SNRPD3, SNW1, SNX9, SON, SPOUT1, SREK1, SRP14, SRP68, SRP72, SRP9, SRPK1, SRPRB, SRRM1, SRRM2, SRSF11, STK10, STT3B, SUB1, TAF2, TAMM41, TAOK1, TCERG1, TCOF1, TECR, TEX10, TFAM, THRAP3, TMA16, TMCO1, TMEM33, TOP1, TRAPPC5, TSR1, TUBA1C, TUBB, TUFM, U2AF2, UBA52, UPF3B, USP16, USP39, UTP14A, UTP3, VIM, WBP11, WDR77, YBX1, YBX3, YME1L1, YTHDC1, ZC3H15, ZNF207, ZNF593, ZNF787

Column: 41419_2021_3581_MOESM8_ESM.xlsx-flag_peak-Gene
Caption: Supplementary Table 7
Genes (141): ACLY, ADAR, ADGRL2, ANAPC5, ANKLE2, ANKRD11, ANKRD52, APOBEC3C, ARF3, ARID2, ATP2A2, ATXN2, ATXN2L, BAZ2A, BCAT1, BPTF, CBX5, CCDC59, CCND2, CCT3, CENPF, CFH, CHD4, CIT, CKAP4, CLIP1, COL6A2, CRADD, CTDSP2, DDX17, DHX9, DNM1L, DPY19L2, DRC2, EEA1, EEF2, EIF3L, ELK3, EMP1, ENAH, EP300, EP400, ESPL1, EWSR1, FKBP11, FOXM1, FUS, GABPA, GCN1, GDF11, GOLGA3, HDAC7, HECTD4, HMGA2, HNRNPU, HOXB6, HOXB9, HOXC6, HOXC8, IFNAR1, IGF2BP1, ILF3, KDM2B, KHDRBS1, KMT2D, KPNB1, LDHB, LENG8, LSM12, LSS, MED13L, METAP2, MLXIP, MRPS6, MSRB3, NAA25, NAP1L1, NCOR2, NEMP1, NPIPB5, NRIP1, NUCKS1, PCBP2, PCNT, PES1, PHC1, PLBD2, POLE, POLR2A, POTEC, POTED, PPP1R9B, PRAME, PRR14L, PRRC2C, PTPN11, PXN, RBFOX2, RESF1, RILPL1, RNF213, RSRC2, SBNO1, SCAF11, SF3A1, SFSWAP, SINHCAF, SLC2A3, SLC38A1, SLC38A2, SLC38A4, SLC5A3, SLC7A5, SMARCA4, SMARCC2, SOCS2, SON, SP1, SREBF2, SRRM2, SRSF2, TBK1, TCF20, TCF4, TNRC6B, TOMM20, TRIOBP, TUG1, UBAP2L, UBE2N, VPS26C, WBP11, WBP2, WDR4, WNK1, XPOT, XRCC6, ZBTB21, ZC3H7B, ZCCHC8, ZFC3H1

Column: 41419_2021_3581_MOESM3_ESM.xlsx-Sheet1-GENE
Caption: 0.05 as the significance threshold. Proteins enriched in HGSOCs are shown in Supplementary Table **2**  Supplementary Table 2
Genes (705): AAAS, AARS2, ABAT, ABCD3, ABCF1, ABCF3, ABHD11, ABHD16A, ACAD9, ACIN1, ACOT9, ACP1, ACSS3, ACTL6A, ACTN3, ACTR3B, ACYP1, ADNP, AHCTF1, AHCY, AHCYL1, AIP, AK2, AKAP9, ALAD, ALDH4A1, ALDH5A1, ALDH9A1, ANP32B, ANP32E, AP3B1, AQR, ARAP1, ARF6, ARFGEF1, ARHGAP4, ARID1A, ARL3, ASPSCR1, ATAD1, ATAD3B, ATL2, ATP12A, ATP13A1, ATP1A1, ATP1A4, ATP2B1, ATP2B3, ATP6V0D1, ATXN2L, B2M, BABAM2, BACC1, BAX, BAZ1B, BCAM, BCAP31, BCAS2, BCAT1, BCLAF1, BDH1, BIRC6, BMS1, BOP1, BPHL, BRCC3, BRD4, BSG, BST2, BTF3L4, C1QBP, CA2, CAB39, CAD, CALU, CANX, CASK, CBX5, CCAR1, CCDC22, CCDC47, CCT5, CD47, CDC37, CDC42, CDK1, CDK2, CDK4, CDKN2A, CEBPZ, CGN, CHD5, CHERP, CHORDC1, CISD1, CLASP1, CLCC1, CLIC1, CLINT1, CLPTM1, CMAS, CMBL, CNBP, CNN3, CNOT1, CNOT12, COMP, COPS3, COPS5, CORO1A, COX5B, CPSF2, CPSF7, CPT1A, CRABP1, CRABP2, CREM, CRK, CRNKL1, CRYAB, CSDE1, CSE1L, CSK, CSNK2A2, CSNK2B, CSTF1, CTBP2, CTNNBL1, CTPS1, CTSC, CUL4B, CYC1, CYCS, CYRIB, DAP3, DARS2, DCPS, DCTPP1, DCXR, DDX23, DDX24, DDX39A, DDX42, DDX47, DDX51, DEFA1B, DEK, DENR, DFFA, DGLUCY, DHX15, DHX36, DIABLO, DIAPH1, DLD, DLG1, DNAJA3, DNAJB11, DNMT1, DSP, DUSP23, DUT, DYNC1I2, ECHDC3, ECI1, ECI2, EEF1B2, EEF1G, EHHADH, EIF1AX, EIF2A, EIF2AK2, EIF2B4, EIF2S2, EIF3A, EIF3C, EIF3G, EIF3I, EIF3J, EIF4A3, EIF4B, EIF4E, EIF4G3, EIF5B, EIF6, EMD, EPB41L1, EPRS1, ERAP1, ERC1, ERMP1, ESRP1, ETF1, EXOC4, FAF1, FBP1, FDPS, FEN1, FIP1L1, FKBP15, FKBP1A, FKBP4, FKBP9, FLAD1, FMR1, FNBP1L, FTH1, FTL, FXR1, FXR2, G3BP1, G3BP2, GALK1, GATAD2B, GBF1, GBP2, GBP3, GEMIN5, GFM1, GFPT2, GLO1, GLUD1, GMPS, GNL2, GOLGA3, GORASP2, GPD1L, GPX1, GRB2, GSPT2, GSTO1, GTF2F1, GTF3C1, GTPBP4, GUK1, GUSB, H1-10, H1-6, HAGH, HARS1, HAT1, HBB, HCLS1, HDAC1, HDLBP, HEATR1, HEXA, HID1, HK3, HLA-A, HLA-C, HLA-DQA1, HLA-DQB1, HLA-DRB5, HLA-E, HM13, HMGA2, HMGB1, HMGB2, HMOX2, HNRNPCL1, HNRNPH1, HNRNPLL, HOOK1, HRAS, HSPA14, HSPA8, HSPBP1, HSPD1, HSPE1, HTATSF1, HTT, HUWE1, IARS1, IARS2, ICAM1, IDH2, IDH3B, IDH3G, IFIT1, IFIT3, IGF2R, IL4I1, INF2, INTS7, IPO5, IRF2BP2, ISG15, ISYNA1, ITGAM, ITGB1, ITGB2, ITGB5, ITPR3, KDM1A, KDM3B, KGD4, KIAA1217, KIF5C, KLC4, KPNA1, KPNA2, KPNA5, L2HGDH, LACTB, LANCL2, LAP3, LARP1, LARS1, LAS1L, LCP1, LDHB, LNPEP, LRBA, LRPAP1, LRRFIP1, LSP1, LTBP3, LUC7L3, LYN, LYPLA1, LYPLA2, MACF1, MAGED2, MAGOHB, MAP2K1, MAP4, MARCKS, MBNL1, MBOAT7, MCM2, MCM3, MCM4, MCM5, MCM6, MCM7, MCTS1, MCU, MDC1, MDN1, MEIS1, MEPCE, METTL3, MFN2, MGST3, MIA3, MICA, MKI67, MMUT, MOV10, MPHOSPH10, MPO, MPP7, MRI1, MRPL15, MRPL37, MRPL4, MRPL44, MRPL48, MRPS22, MRPS23, MRPS26, MRPS9, MSH6, MTA1, MTA2, MTA3, MTDH, MTREX, MTX1, MTX2, MUC1, MX1, MX2, MXRA5, MYO18A, MYO1B, NAA15, NADSYN1, NAPA, NAPRT, NASP, NAXE, NCBP1, NCSTN, NDRG1, NDUFA5, NDUFA6, NDUFS2, NDUFS6, NDUFS7, NDUFV3, NELFA, NELFB, NFKB2, NHLRC2, NIF3L1, NIPSNAP2, NIT1, NLN, NME1-NME2, NT5C2, NUCB2, NUDC, NUDCD1, NUDT16L1, NUP153, NUP43, NUP58, NUP85, NUP98, NUTF2, OAS2, OAS3, OGDHL, OGT, OLA1, OPA1, OSBPL3, OSGEP, P3H1, PABPC4, PAFAH1B3, PAIP1, PAK1, PAK3, PALLD, PARP1, PARP14, PAXX, PBRM1, PBX1, PC, PCK2, PCNP, PCYT1B, PDHA2, PDS5A, PDXDC1, PELP1, PEX11B, PEX19, PFAS, PHIP, PITRM1, PLOD2, PLRG1, PML, PMPCB, PNN, PNP, PNPT1, POLD1, PPA1, PPA2, PPIG, PPM1A, PPM1G, PPP1R12C, PPP1R8, PPP6C, PPP6R3, PQBP1, PRDX3, PREB, PRKRA, PRPF4, PRPF6, PRPF8, PRRC2A, PRRC2C, PSAT1, PSIP1, PSMA3, PSMA5, PSMA7, PSMB2, PSMB7, PSMB8, PSMD4, PTBP3, PTCD3, PTGS1, PTK2, PTPN1, PTPN12, PTPRC, PTPRF, PUS1, PYCR1, PYCR3, PYGL, QNG1, QPRT, RAB11B, RAB18, RAB3GAP2, RAB43, RAC1, RAD50, RALY, RANBP3, RARA, RBBP7, RBM10, RBM12, RBM14, RBM15, RBM39, RBM4, RBM47, RBM4B, RBMX, RBMXL2, RCC1, RCC2, RECQL, RFC2, RFC3, RFC5, RGPD6, RIC8A, RIF1, RIGI, RNF20, RNF213, RNMT, ROCK1, ROCK2, RPE, RPL10, RPL14, RPL17, RPL18A, RPL19, RPL37A, RPL5, RPRD1A, RPRD2, RPS18, RPS19, RPS2, RPS20, RPS21, RPS27, RPS27A, RPS4X, RPS4Y1, RRM1, RTCA, S100A8, S100A9, SAE1, SAFB2, SAMD9, SAR1B, SART1, SCP2, SCYL1, SDHA, SDHB, SEC13, SEC16A, SEC23B, SEC24B, SF3B2, SF3B3, SGTA, SHMT1, SHTN1, SIRT5, SLC12A2, SLC25A10, SLC25A3, SLC25A31, SLC2A1, SLIRP, SMARCA1, SMARCA4, SMARCA5, SMARCC1, SMARCC2, SMARCD2, SMC1A, SNCG, SNRNP200, SNRNP40, SNRNP70, SNRPA1, SNRPB, SOD2, SON, SPR, SPRYD4, SPTB, SQSTM1, SRM, SRP54, SRPK1, SRPRB, SRRM2, SRRT, SRSF4, SRSF5, SRSF6, SSBP1, SSH3, SSRP1, STAG1, STAG2, STAT1, STAU1, STIM1, STK24, STRBP, STRN, STT3A, STXBP2, STXBP3, SUCLA2, SUCLG2, SUPT6H, SUPV3L1, TAP2, TARS2, TBCD, TBL1XR1, TBL2, TCEA1, TCERG1, TCIRG1, TCOF1, TECR, TEX10, TFIP11, THBS2, THEM6, THOP1, THRAP3, TIAL1, TIMM44, TIMM50, TJP3, TMLHE, TNPO2, TOMM22, TOMM70, TOP1, TOP2A, TPD52, TRA2A, TRIM47, TRIP11, TRMT10C, TRMT112, TRRAP, TSFM, TSLIG3B, TXLNA, U2SURP, UBA3, UBA52, UBAP2L, UBC, UBE2M, UBE2O, UBE3A, UBE4A, UBR5, UBTF, UBXN4, UBXN7, UCHL1, UCHL3, UFC1, UFD1, UNG, UQCRC1, USP19, USP39, VAMP8, VANGL1, VBP1, VCPIP1, VDAC2, WARS1, WASHC2C, WBP11, WDR18, WDR43, WDR5, WDR77, WDR91, WRNIP1, XPOT, YAP1, YBX3, YLPM1, YY1, ZC3HAV1, ZFR, ZNF185, ZNF326, ZNF638, ZRANB2
